Gene lists read by software from the paper's tables and supplementary files (Rummagene). Names were converted to human gene symbols, whatever the organism studied; row order is not kept.

Genes (2211): ABCC10, MND1, RNASE11, ABI1, LCN15, ZNF17, PDIA6, LY6K, FRMD1, TNNT1, MAF1, NOL4L, HPN, PRR5-ARHGAP8, KIRREL2, PHYHD1, ZNF268, MCCC2, ELMOD3, YTHDC2, ZNF502, PCDH12, ABCA9, MYO1F, DUSP11, GPC1, GIMAP5, CUL3, RASGRF1, TMEM67, LCORL, SLC12A7, KIAA1755, FIRRM, SH3BGRL3, PSD, SCN4A, GCOM1, IFFO1, AP3S1, OR51F1, ZFP28, TNNT3, MDN1, VWC2, CRHR1, ACTL9, MSH3, PNLIPRP2, SH3BP2, CRHR2, LGI4, ILF2, MBTPS2, RC3H1, ACSBG2, LARGE1, SLC12A2, ESCO1, CFTR, CPD, INSR, MRPL28, XYLB, MEF2A, ZNF284, BCL2L13, DNA2, PLCB2, BIRC6, ST3GAL4, SLC19A1, MAN2B2, SLC7A13, NDUFB9, WDR97, TAF6, OTUD5, LRRC24, GBP2, MCF2, ZNF540, TM7SF2, RRP1B, TAS2R38, BRD9, BDP1, ICAM4, RPA2, GLB1L3, SLC9A5, GRM6, NAPA, MEP1B, MCRIP1, DENND2B, GYS1, MIB2, DSN1, TCEA2, MAFA, OR51B6, LRRC14, ESPNL, POLR2M, PTPRN2, ITGA2, DNAH14, CHIA, DPP10, HTR3D, ERGIC3, DNAAF3, DSCAML1, MYH1, TCEANC2, SRPX2, MAGI3, SMO, SUN1, FBXO22, KIF4A, OR4K1, KCND1, PTGDS, SPTBN5, ZCCHC24, HIF3A, SPG7, RUFY2, ZNF627, PDE4A, CNKSR2, ZNF224, CPT2, ATE1, DMD, MAP7D2, ITGA9, PAX4, POLG, ZNF225, TRPC7, TRAPPC6B, PADI3, GPATCH2, HEPH, ATP9B, SEC63, POR, ZNF732, SLC17A6, LRRC37B, DSG4, SERPINA5, ZNF227, PAOX, HMCN2, LRRC42, ZNF248, SPEN, ZNF484, DNAJC16, TUFT1, ZNF791, NOTO, ZGLP1, KLHDC9, AP1S1, PRR16, NEU1, RIMKLA, GCDH, GTF2H1, CRELD2, RIN3, SLC50A1, ZNF560, RHOBTB3, SART3, PCDHA8, PHAF1, GLRX, ALPK3, ADGRB2, GRAMD1A, ATXN7, AK7, BARHL1, TRIM2, ZNF696, DGAT1, PEAR1, CASR, COG1, ATPAF2, ATG9B, ADAM9, HLA-DPB1, KPTN, INAVA, KNSTRN, COPG2, SLC5A4, TMEM25, BAHCC1, RFX2, S1PR1, SLX4, PRIM2, DFFB, ADD3, TMEM35B, COTL1, PRKDC, KIAA0319L, SEMA4B, SUPT20HL1, TTC7A, ZNF728, ZNF160, MBD5, RAVER1, SYCP3, IGSF11, TAF3, RAP1GAP, SPATA6L, PLCG2, GDPGP1, SORBS1, IQCE, TNRC6A, CFAP161, TXNDC5, PTAR1, ANO5, OR1L3, SRR, SLC22A25, IL17RD, EIF5B, GPR55, SLC10A5, VPS33A, CCDC182, NOP14, IPO11, AZGP1, HNRNPH3, TRIM13, ARMH3, URI1, FLG, TGM5, ZMYM3, HAVCR1, SYS1, CDH4, SPTAN1, PPM1B, TCF21, STOM, H2AC21, TONSL, PIH1D1, PHYKPL, IRF6, ATP2B2, MICALL1, SRCAP, FLG2, LRRC4C, SERPINA3, ZNF570, MAP3K15, CGB1, EVPL, ZYG11A, CTCFL, C11orf58, ACBD7, TM2D2, TMEM147, PARD3, TSR1, PCDHA7, MUSK, MTOR, CRTAC1, PAK6, NCAM1, NFKB2, CAPN5, ITGA1, CSF2RB, PCNT, SGSM1, ZNF133, ZAN, ACSM5, TARBP1, FNDC11, ZIK1, AGBL2, ZNF365, SAFB2, KDM1A, GDPD4, CABP7, ZFP37, CLPS, PCYOX1L, TMC3, ANKHD1-EIF4EBP3, ARNT2, DCUN1D2, WDR5, AOPEP, PRKAR1B, CIMAP2, FARP2, TMA7, IDH3G, SPATA3, SH2D2A, CRAMP1, PTP4A2, PITRM1, FGFR4, DIS3, COL16A1, FOCAD, REC8, RSPO2, FLACC1, PCOLCE2, ZNF615, SCIN, HERC3, SNX15, FOXL3, ARHGEF40, ABCA12, SLC16A8, FKBP6, CPT1A, MYH14, ZNF573, MRPS5, HMGA2, CTNNA2, ITGAX, ATXN3, EPHA1, IRX6, ZNFX1, CD8B, KNG1, HMGN5, KCNA3, DDX31, POMGNT2, NEMP2, PTCHD4, ADAMTS13, MACC1, PIGH, SOX21, KMT2A, MKNK1, TSSK2, PCNX2, LRRC38, TMEM132C, COL11A2, NUP188, ARL6, ATRNL1, NME8, STAT3, KPRP, FTL, MBD3L2B, SLC4A9, ZNF420, KIF11, ANOS1, ZNF383, FXYD3, SEMG1, MAP7D1, PDE6B, H2BC12, FLCN, PAPOLG, DLST, DOCK7, TTYH2, ZFPM1, BEAN1, RYR1, ODAD2, USP10, ADGRA1, SLC25A23, CYP2A7, DTHD1, PPP1R13L, HMX3, HSF1, SPTB, FNBP1, HSBP1L1, ADGRA2, DPP9, SSC5D, PPP3CB, PSTPIP2, SZRD1, IGF1R, NLRP3, PKNOX1, TMPRSS15, SLC16A3, TACC3, ZBTB41, SMARCA1, GFM1, ICAM5, H2AC20, CLEC2B, CEP63, RMI2, MGAM, ZNF267, ALMS1, STK25, DEGS1, PCDHA10, OGDHL, OBP2A, MFGE8, UBAP2, ZNF829, ZNF138, CFAP157, AHNAK2, MEIOC, CLCN2, SFI1, ADAM18, HOXB1, DDB1, CDK8, PCSK6, DLGAP2, LRRK2, DOCK9, SGO2, CASP5, FKBP3, PKLR, ENPEP, NPHP4, FBXL6, PYGL, ZNF44, RPS6KL1, RDX, LMAN1L, CACNA1E, CCDC138, FUS, PTGES3, PRDM5, VPS16, JRK, MACF1, LGALS7B, PRPF4, GFRA2, WBP2, DLC1, OR10S1, CACTIN, FBN3, C11orf97, ADPRS, RYR2, NDUFS7, URB1, TESMIN, SLF2, NFATC3, DDX27, LYZL1, HOOK2, CCT8L2, DNAJB12, MEST, EMP2, CALM2, GARIN2, ZNF595, ATAD3B, PPFIBP2, SPMIP4, CDSN, FCAR, MOGAT3, XKR9, PSG7, GPS1, SYT13, ACTRT2, TMEM200A, ANKRD63, APOA1, CCM2L, UNC5D, KBTBD8, STAT5A, SLC4A8, CADPS, TDRD10, EFCAB8, PGP, HSF2BP, HDLBP, KRTAP3-1, FICD, BEND2, DNAH3, CES1, KRTAP12-2, ZFYVE27, H2AC12, ASB10, TMEM163, EPS8L2, HELZ2, ZNF682, C15orf40, TMEM255B, LRRK1, CATSPERQ, DDX51, NBPF3, LMTK1, ZNF587B, PAIP1, ARID4B, NMNAT1, FHL1, ITGAM, TLR1, LZTR1, CENPS-CORT, MAGEC3, ZNF177, MTR, ZSCAN10, ELAVL4, FHL5, TINF2, LGALS7, CRYM, RNPEP, STAB2, SPATA31G1, PRIMA1, KLHL2, CLIP1, DIXDC1, SLC26A4, LXN, ZNF441, ADGRA3, CCNB3, LTO1, TNS1, KDM7A, MUC16, CCDC43, SH3GL1, OBSCN, MSL1, ISL2, PHLPP2, NTRK1, MUC5AC, FDXACB1, SCN5A, ENTR1, ERICH1, USF1, UVSSA, PARP4, BMPR2, KRT2, MAP2K3, TKFC, ARID1B, CHEK2, SH3BP1, PTBP3, SELL, ECPAS, STYK1, AK8, GAR1, SLC22A10, PTPRH, PTGER3, POLR1E, PDE4DIP, PKNOX2, ZNF83, FAT1, SNRPN, CAMTA1, KIRREL3, USP37, FSHR, RPH3AL, OR51A2, MT1H, ACSS3, ANKRD18B, ZNF334, BAG4, SELPLG, KCNRG, HBE1, SNX21, SNAI2, COL12A1, ATP6V1C2, PFKP, NDUFA9, MAT2B, UBQLN1, MLXIPL, HAO1, ZNF394, TAS1R2, MAML1, SMPD2, VAV1, ZNF416, WDR62, CTDP1, STAG3, CNOT9, TRAK1, SHISA2, CCDC9B, FTH1, KCNE1, TEKT5, MEGF8, LRRC15, ZC3H7B, FGFRL1, ATG3, TMTC1, RHPN1, DYNLT2B, FGL1, PGBD1, GAS6, FSTL5, SIGLEC15, GPR50, DNAH6, TUBD1, PCDHA2, RHBDD3, PCDHA3, SV2C, MLST8, AIRE, WNT5A, ATG2B, H4C11, EPN2, TNNC2, ATRX, ADAMTS10, GOLGA7, PILRA, ZNF529, BPIFB6, TOGARAM1, NECTIN1, EXOSC10, SHC2, BRD2, KLHL34, ARFGEF3, GOLGA6L2, ADAM21, HNRNPAB, IL36R, MUC17, ACAP1, SYNE1, UBA3, LUZP2, TRUB1, NUDT17, ZNF98, CACNB4, GCNA, GPATCH8, ABI3BP, C12orf42, RPL23, KANSL1L, IGDCC3, TLR4, E2F2, ANAPC1, LYPLA2, GJD4, ERBB4, TSPEAR, MTX2, SMPD4, COL5A2, KRT1, ACTR3C, AFAP1, CAPS2, XYLT1, ATP5MG, MBIP, CEP41, TRRAP, DHX37, PHKA1, DNAJB4, ZBTB17, CTNNA3, ID2, NIN, TPCN2, RIPOR2, FSTL4, USP54, DYSF, SLC15A5, DHX16, KSR1, BAIAP2L2, YJU2B, OR51B5, FBXO39, BCAP29, CYP2A6, ATOH8, RACK1, MEIOSIN, SYCP2L, GPC2, DTYMK, TMCO5A, DFFA, LNX1, RTF1, GK, CTRB1, SH3TC1, HCN2, OR6M1, ACTN2, TMPRSS11E, FUBP1, PPP6R3, GORAB, TMEM87B, FAM217B, TERB2, TMEM95, ASAP2, IL10RB, KRT86, ZNF135, IRF4, HSPB9, KRIT1, ANKRD30A, NCBP1, FMO5, N4BP2L2, RNASE12, TMEM116, SLC18A1, MYH9, DDR1, DMKN, NEB, LRBA, GMPR2, ALPG, UBASH3A, ZP4, COX18, LRRIQ3, PSEN2, SLC5A12, TBC1D3, CKAP5, SCARA3, CYBA, OR2B11, IL17RC, CHMP2B, SLC66A1, PPP6C, RLIM, ZFAT, RASSF7, ARHGAP30, PCDHA9, GCSAM, PLEKHG3, CRMP1, COL4A5, DHRS4, RFNG, SSR4, NCOR2, LAMA5, LYN, SHROOM3, ARFGEF2, TMEM14B, SCARB2, NRDE2, VWF, AKAP3, BCL2L2-PABPN1, DZIP1L, BOLA1, ZNF354A, RFC5, CASP8AP2, MAP1LC3A, SYNJ1, ZNF836, OTOP1, GRIK1, ZNF695, GJB6, ZP3, ZNF107, SCN10A, LDLR, STXBP2, LSM14A, SRRD, CSMD2, MRPS21, MAPK10, FAM219A, PTPMT1, PTK2, ICOSLG, STAC3, DYNC1H1, ABTB2, FHOD3, DMRTA2, SRRT, PNKD, ITFG2, ID1, ACTR3B, HACD1, MUC1, KLHL33, GRK4, ATP2C2, SCAND3, OR4A15, SLCO4A1, SOX8, NOX5, LYSMD4, PLA2G6, SAC3D1, PKHD1, MORF4L1, REG1A, CDC25B, PDXK, MYCBP2, TP53BP1, IQCN, ARID1A, P2RX3, ST6GALNAC2, LMOD1, ABCC5, ATP8A2, ANKIB1, IQGAP2, CHRNB4, LOXL2, SLC44A2, ADGRE2, LAT2, RSBN1L, LRRC7, CEP70, PAK5, PSAPL1, INS-IGF2, BAIAP3, SLC16A6, P2RX1, ZNF181, CEP43, RASGEF1C, MEN1, NEK8, BRAT1, GADD45B, GNG11, MED12, LRP1B, GUCA1A, ANKAR, SPACA3, ZNF584, SMIM22, MUC12, SLC11A1, EFNB3, RING1, VPS4B, TNNI3, ZNF613, IGSF9, BPTF, FBXO16, PTPN1, CORO7, RNF10, NCAM2, HCN3, TM9SF4, MUC4, TYMS, SIRAL2, SLC39A7, HAP1, OR4M2, POLR3C, B4GALNT4, CD180, ZNF205, CHRNA3, DPP7, MAPK14, NPHP1, MCM2, RIPPLY3, LRRTM1, ATP10A, PHYH, GLP1R, SYT17, ERAP1, PTPRM, R3HDM2, ZNF879, BCAR3, SHISA5, EFNA1, BRME1, ADAMTS6, LCMT1, ZNF506, MUC3A, OR13D1, ACAN, MUCL1, EXOSC1, CASQ2, EPCAM, PHF2, TXNL4A, NDUFS3, PGAP6, ANKRD36, GRIK4, PRUNE2, MED4, BEST1, DNAAF5, CAPN12, ZNF141, ICA1, MGST3, PRND, GFM2, PDZRN4, AARS1, FYTTD1, TDRD7, DGKG, SLC35B3, ANKK1, IPO7, CCND1, CCDC68, ZNF620, GAREM1, ACTN4, WDR19, KNTC1, ZNF117, ZNF385D, CLTC, GIPC2, CSNK1D, SLC5A10, TERT, A2M, TRPV2, SPINT2, SRRM4, TFPT, HSPA1A, NSA2, STAT5B, TBC1D13, RPE, CNST, USP3, NOX4, PROK2, OR10G8, KITLG, ZNF33B, SCP2, DLGAP4, SPATA21, ZNF571, GPATCH3, NPEPPS, PDE2A, ZNF585A, IGSF10, C1QTNF9B, USP28, FBXO32, ADRM1, ZNF471, CFAP298-TCP10L, PSORS1C1, ACTRT1, MYB, PPDPF, IFNAR2-IL10RB, DDX11, NUCLEOLIN, CETP, CSMD1, RASGRP1, TACC1, ABCA10, MEF2C, REXO4, CUX2, TP53, FIGNL2, RNH1, ATP5MJ, COL4A1, SLC38A9, IGFL4, SMYD1, HS1BP3, CYFIP2, FAM114A1, PI4KA, NKAIN1, CD37, CHD1, ADAMTS18, PIEZO1, ALYREF, GABRQ, ANKRD17, PEX11G, MCM7, UBQLN4, CCSER1, CFAP54, YARS2, LGALS9, ZMYM6, ANKRD1, MYOM3, PARVA, WNT9B, CCDC88C, ANKHD1, TTC13, LAMA3, ZNF347, GVQW3, ADRA2B, SETD1A, TNXB, ETHE1, TRPV5, NAAA, ZNF880, STARD9, ARHGAP8, OR8B4, CHAT, DRAM1, PHB1, STAT2, MYO7A, DLG5, MTUS2, ANTXR1, KIAA0825, MAML2, NUP210, PPP6R1, KRT7, ARSI, SDK1, C16orf78, CROCC, QRFPR, TOPAZ1, DGUOK, FAM131C, NAA25, KAT2B, PKHD1L1, AMPH, HERC2, PLEKHH1, AUTS2, INPP5D, CELSR2, APOBEC3G, PCCB, COL5A3, QSER1, SLC47A1, EPPK1, NDE1, MUC22, SLC44A4, LSR, KIAA0319, UBE4A, LTC4S, NCOR1, ZNF30, KCNG2, MLPH, DNAH1, ZNF527, SHARPIN, SLC9A9, CEP170B, ZPBP, RHOG, TMEM270, IL20RB, SLC35F1, PTPRR, TPSG1, CACNA1H, MYO3B, PPFIA4, HNRNPH1, VCAN, TTC16, JMJD7, BRCA2, SAP30BP, HMCN1, TERF2IP, S100B, MRPL39, VPS28, FBXO38, TLE5, HEMGN, F13A1, GABRG3, KLRG1, NBEAL2, UHMK1, HTRA4, GPR75-ASB3, PKDCC, AGT, TBCD, KCNC3, LRMDA, CZIB, ACTN3, HLA-DPA1, PRPSAP1, RSPH1, CDAN1, ARNT, EZH1, NOC4L, TBC1D5, INTS1, ADA2, MARK4, IL16, CUL9, COL22A1, DOP1B, TEX15, FSD1, CDC45, CALD1, COPS3, RGL4, THAP7, CNTN5, SLC2A7, PUSL1, OR10K2, DCAF1, COL26A1, SEC61A2, VPS13A, ZNF211, FUBP3, ADGRB1, AFDN, PREP, USF2, SLC75A1, HSPA1L, ITM2C, SLC16A12, PTPRA, R3HDM1, COL1A2, CYB561D1, TRH, MPRIP, TARS3, GBP7, HGS, DNAH7, CBX8, NOTCH2, MN1, AMOTL1, OLIG2, RNF216, SCRIB, KRABD5, MED12L, MMP26, C1QTNF1, AVL9, RGS19, TOMM40, CFHR2, KCNJ13, TENM1, SLC22A6, ACP5, CCDC152, MAPT, GOLGA4, MYZAP, HPS4, NFKBID, SYT15, CORO7-PAM16, C19orf44, RNF14, PNN, TNFRSF1B, ZNF616, TSPAN2, CARD10, HLA-A, DYNC2I2, TRPS1, BAIAP2, ARHGAP44, RFX3, ZNF14, IFT140, PABPC1, CRYAB, CHRNA6, H2BC21, RB1, SPTA1, NOP2, SORCS2, ATG12, ADAMTS14, SNURF, RBM20, PHIP, MEI1, ADAMTS12, MRPL50, BLTP1, PSMB2, PER3, DDX4, CEP85, ZNF92, CRACD, ZNF572, GALE, ZNF256, OPN4, POFUT3, FBXW9, SNX6, ARHGEF10L, LZIC, PCDHB2, NRIP1, XIRP2, ATF7IP2, FHOD1, EFHC1, HBG2, FAIM, CNTN6, DUS1L, FZD5, ZNF568, STMN2, PAXIP1, LILRB4, RPRM, DOK6, PLOD3, KLK4, PPM1F, SLC38A1, DES, NRXN1, ABCA8, CACNA2D1, GBP6, GHRHR, ZNF670, SI, TTN, RAPSN, CENPE, FANCD2, ITPR2, BCL9, E2F5, COMMD1, COL2A1, PCDHA5, COXFA4L2, ADH6, CPSF1, USP11, ZC3HC1, TET3, C7, AGRN, FAM171B, COPS5, FOXC2, BCAN, VPS51, VARS1, APOBEC3F, MAST3, GCLM, METTL8, UBA6, ITPR3, AP4M1, PMF1, PCNX4, C4orf51, TSPYL2, MTG1, PARP8, ZER1, TBC1D14, CBX3, DPF1, RNF13, AUP1, THEM5, RNF4, AS3MT, PNPLA5, ARL16, SPPL2B, TEKT1, DNER, CRB3, STARD5, ERMN, ZNF587, HLA-DRB1, ADCK5, DOLK, CALCRL, STIM1, HMGCL, PRKN, QTGAL, KANSL3, ZNF782, SPINK1, INTS11, EIF2B5, LRP1, FOXP2, PPIL6, ZNF491, CYP4A22, PIGU, SIGLEC1, PLA2G4F, ADCY7, PLP1, EMID1, HLA-B, ZNF277, MXRA8, ATP8A1, PSME4, MAN2C1, LINC02210-CRHR1, SYCP1, APEX2, ANTXR2, FHAD1, CHAF1A, JAZF1, TAFA3, OR1S1, PPP1R12C, ARRDC2, TAF1B, ADCY5, SPAG7, SGIP1, PNPLA6, GSDMD, ADGRE1, AHRR, C1orf115, PAPSS2, MDC1, PSAP, LTBP4, FAM47E, TBC1D8, GIGYF2, MPHOSPH8, TREX1, COL9A3, PCDHB5, GPR149, ARFIP1, VGF, WDR12, GEMIN6, OR8I2, CASC3, SESN2, TCF4, ROGDI, TRIM46, SLC18A3, SLC15A1, RAD51D, CPLX3, ZNF490, TGM2, ELFN1, GID4, JUP, IQSEC2, KRTCAP2, PRPF3, ETF1, PCDH7, KRT9, TRIO, DNAH11, CHERP, FOXD3, VCP, DHRS4L2, TBC1D2, NPY1R, POU2F3, SEC16A, CASP9, ZNF789, RBCK1, C1QTNF3, EXOG, COL5A1, SH2D7, CLCA4, SYTL4, WLS, CYP4Z1, ZNF124, MTSS1, BCKDK, ATXN7L2, MSLN, ADAM23, ZNF718, ARHGEF18, TBC1D22A, ESS2, ABCC6, ITGA3, CDHR2, WWC1, GPRC6A, KCNN1, TTF1, DSP, NDUFS1, TFAP2B, PDZD8, CCNT2, CLASP2, VPS8, SREK1IP1, DNAH5, IFT46, GCN1, RORA, APOC3, TMEM129, LAIR2, IGFBP5, CDC27, DDX52, TARM1, CDKN2C, C3orf52, H2AC15, VXN, FAM133A, GPC5, PSCA, PIK3CD, CLDN10, UBE2A, CXCL6, DPP3, MR1, CUBN, CIB1, ACAP3, C6orf118, GAPDHS, KCND3, ZNF823, MX1, TTBK1, LAMB4, MAGT1, LDB3, SPTLC1, FREM1, ALKBH1, SMTN, ZEB1, NACA, DQX1, CPXM2, FGD3, KDM6A, ZNF814, NEMF, ARSG, NTN1, GPR179, DNM1L, GOLM2, ZCWPW2, SMIM34, PLXNA4, CATSPERD, ATP6V1E1, PRG4, SUN3, MAP3K9, ZNF750, BTN3A2, NUP88, TMBIM1, RAPGEF2, THPO, RAB11FIP3, LIPF, CLGN, PYCR1, H3C6, TK2, CTDSP1, ZNF320, R3HCC1, FOXJ3, GIGYF1, SUGP1, IGF2BP1, PDHA1, RMDN2, TEX11, CYP4F11, RGS6, CRYZL1, WDR59, SNAPC4, HACD4, SLC9B1, OLAH, ANKRD28, HOXD8, EPS15L1, SLC6A4, MAN1B1, SDK2, PKD1L2, TNKS, NUAK2, ZNF283, ADSL, CACNA1A, CHID1, CYP2S1, DRC10, MUC19, FAM13B, PCDHB3, PYGB, KCNQ1, UBE2Q2, AGFG1, EEF1D, PRCP, JMJD7-PLA2G4B, CAMK2B, CACNB2, NFYC, ZNF214, COP1, POM121L2, TCP10L, TMEM130, DENND1C, NEIL1, ARL4C, JAK3, DOCK8, FAIM2, ZNF763, ANKUB1, UNC13D, TDRD12, SHMT2, ALG1, PACRG, CDK5RAP2, CILP2, ELP4, KCNT2, SEC22B, CELA3B, DCLK1, RESF1, LCNL1, ZSWIM9, ZNF493, TP63, PYCARD, TXNL4B, COL18A1, MCM9, GRPEL2, TNFSF10, PER1, MGAT3, OR8U1, COLEC11, DTL, KIAA1549, FBN2, TCF7L2, THRA, ZNF219, HLA-DQA2, CCPG1, TXNDC8, DPF3, MGAT5B, CNRIP1, LGR6, SLC4A1, GATD3, MCF2L, TUBGCP4, STAP2, IFIH1, RP1L1, TSLIG3B, ZNF286A, OR1C1, GPN2, WIPF3, IFNAR2, OR6C70, ENTPD7, TG, INPP5B, CHPT1, SLC4A2, SHANK2, DBF4, HLA-DQA1, COA5, OTC, EEF1AKMT2, OGFR, NT5DC3, CDIN1, SLCO2B1, GET4, GPR173, COG6, MRAP, IARS1, PCDHA6, APOL1, PIBF1, SLC17A7, SLC9D1, ZNF528, RADIL, ANPEP, FANCI, ARHGAP12, ATRIP, DBNDD1, RHPN2, BCL2L11, ADGRV1, TACC2, ATP5MC1, PTPN6, SLC6A19, CALCOCO1, MATN3, ARHGAP42, LRIT1, OCIAD2, COL9A1, HLA-DQB1, ZNF514, ANXA2, HUWE1, CREM, CFAP65, SULT1A1, RPTN, PMF1-BGLAP, TNK1, RIPOR3, RBBP7, COL4A4, SNAPC3, SPATA22, PP2D1, PCDH15, KCNQ5, FIP1L1, BFSP1, NLRP4, MAP1A, SYT3, IL15, SHC1, C8A, DUSP7, NPTN, PDSS2, DHFR, HYDIN, HBG1, PPP2R2B, UPF3A, CASP10, FXYD5, DPM3, SH2B2, ZNF544, CFAP276, OSBPL2, CDK10, ZNF57, PLK5, FREM2, TMC6, MAP4K2, TCHH, KIF18B, ANO7, ZFP2, BCL2L2, TNFRSF8, GGH, PLXNB1, ZDHHC11, CD177, NDUFA3, VPS26C, LMTK2, COL27A1, ALKBH8, ADCY4, PCDHA4, CHRD, GPR78, RBM23, UBTF, MTO1, ZNF235, ILF3, CDC5L, KBTBD4, LACTB2, TEKT2, CORIN, NLRP12, ARHGAP40, KRTAP13-3, LASP1, CSGALNACT1, DNAAF11, RUBCN, EFR3B, TRPA1, CAPN14, C16orf89, NETO1, SH3GL2, SOWAHC, PRSS50, TNIP3, FRAS1, PTPRQ, ARIH1, UGT2B7, SH3GLB2, VWA7, SLC4A11, SFPQ, AKNAD1, NSUN2, RGMA, PLIN4, ECHDC3, PDK3, MXRA5, MRM2, C4orf54, TCIRG1, EPS8L1, ZNF114, ABR, REEP3, NR1I3, ZCWPW1, NOL10, GLIS1, SLIRP, HHATL, PWP2, H2BC15, CDK16, ZNHIT2, TENM4, OGT, LCN8, UBA1, TPSD1, CHAMP1, ASB18, SLC25A40, CFAP221, ABHD12B, RPL27A, HEBP1, MYO1D, DBH, IGF2, ATP2A1, BRICD5, MAD1L1, SOX2, NDUFV1, RRP12, RUFY1, ADD1, HLA-C, EPHB2, MUC20, HCN4, PAGE1, CFHR1, PYGO2, MRI1, ZSCAN5C, KCNV2, DLGAP3, ZSCAN26, EIF3I, BTNL3, NXN, ADCYAP1R1, RCC1L, PLAAT2, ZDHHC8, DUSP8, SCFD1, NR1D1, IGHMBP2, SYNGAP1, ADAM32, SHE, AP1B1, KRTAP10-2, ANAPC11, KCNK6, RCN3, CTRB2, PLA2G4E, GNGT1, PCYT1A, ALDH18A1, CALM3, GRIP1, OR9K2, GRIN3A, ZC3H4, SESTD1, CSPG4, BPIFB3, FNBP1L, DISP3, CYP24A1, PWWP2B, BSND, SLC7A5, CEP104, TMPRSS2, LSM2, SPAG16, IPO4, OVGP1, CLPSL1, PEX5L, ZNF891, ALAD, TLR6, NOS3, OR6C6, FARP1, ULK3, TYRP1, PCDHB6, SLC6A2, VPS37A, RECQL5, DNHD1, HSD17B8, SETD2, ERLEC1, ACSM2A, THSD4, MAP4K5, DRC4, DOP1A, PRODH2, RAB5C, CFAP47, UBXN11, COL11A1, LMF1, GARIN6, LRFN2, MPC2, CORT, TFPI2, GRIP2, SLC30A8, MTBP, CD300C, NDST2, LIPM, ABCA7, C3, DOCK11, TTLL10, ST13, CA8, NTS, SH3YL1, C1orf167, SIX5, USP8, PRDM16, SLC27A4, DCTN1, CPZ, SCRT1, CAMTA2, CFLAR, SGK3, C10orf95, OSCAR, ABHD12, TAF4, NINL, SLC52A2, ZSWIM8, PIM1, TSPAN4, DEFB119, LMTK3, SLC7A11, SOAT2, SMC1A, PGAP2, CASS4, EPDR1, NAA11, TMEM37, CCDC134, ORC1, PLA2G4B, DENND1A, CCDC13, RECQL4, RFFL, RNF32, WNK2, PPP1R42, ABLIM1, PURA, UBR2, AP5Z1, CPA5, APCS, BCHE, OBP2B, SDCCAG8, CEP135, ALDH1A1, WDR43, DAW1, UBR4, CRK, NCKAP5, F10, C20orf203, WRAP53, KRTAP10-6, MIER2, PRKAB2, STK11, PUF60, KIF2A, MSH2, WDR13, PLB1, HHIPL1, MLYCD, CAST, CEMIP2, FRG1, PIN1, STAT4, PPAT, TOM1L2, ETV1, SYCE2, NLRX1, ZNF827, PHLDB3, RFC2, PTRH1, RNF125, SH3TC2, MCFD2, TOMM40L, CEP162, PFDN2, PUM3, ECHDC2, ECI2, STRN3, ZNF610, LAMA2, UFD1, PIAS1, ANKS1B, WWP2, NPFFR2, MT1G, APLF, ACBD3, AP1M2, OPRL1, CELA3A, TREML2, CARD9, DHRS7, GLE1, DEFB118, RUNX1, EMC3, CNTNAP1, SLBP, PGM3, SDHB, PCDHA1, NECAB1, RCOR3, RTL9, KCTD11, CASP8, ERLIN2, RTBDN, COIL, TDO2, ATP4A, ZNF345, NEK4, PPP1R3D, SYNRG, MYO1C, CHKA, CCDC188, CYB561A3, LIN7C, ANKS4B, PTK2B, PDZD4, SNAI1, LSM4, OR5B2, CDC42BPA, MYL2, PRAMEF12, TECTA, CLCNKB, GPRIN2, ZNF709, ANKRD24, PRKRIP1, FOXM1, NECTIN2, PRODH, GALNT17, OR10H1, ZNF546, UNC50, FOXB2, QRICH2, KRTAP13-4, MICAL1, CARD8, SLIT2, ATG4B, SSH1, TP53TG5, RB1CC1, TANC1, DDIAS
Column: ncomms9940-s5.xlsx-Sheet1-Unnamed_5
Caption: Supplementary Data 4Intogen pathway analysis

Genes (16): NFIB, BCL6, PDGFRA, VTI1A, SUZ12, ETV6, KMT2A, TRA, MECOM, TCF3, PDGFRB, BRAF, TFE3, FGFR1, CIITA, ALK
Column: ncomms9940-s5.xlsx-Sheet1-Unnamed_20; ncomms9940-s5.xlsx-Sheet1-Unnamed_29
Caption: Supplementary Data 4Intogen pathway analysis

Genes (61): PDE4DIP, ETV1, TMPRSS2, RUNX1, CEP43, AFDN, MYB, NFKB2, KIAA1549, STK11, PIM1, NIN, CHEK2, BRCA2, SMO, ATRX, RMI2, SEPTIN6, KDM6A, LASP1, RB1, SDHB, TCF7L2, MN1, MYH9, SOX2, H4C11, CCND1, FUS, MAML2, FUBP1, CDKN2C, FNBP1, SFPQ, PER1, ARID1A, KMT2A, MED12, BCL9, SH3GL1, OLIG2, JAZF1, JAK3, MEN1, FLCN, NOTCH2, NACA, SETD2, ARNT, PRDM16, TFPT, IRF4, ABI1, MSH2, NTRK1, HMGA2, MUC1, FANCD2, FIP1L1, TP53, CLTC
Column: ncomms9940-s5.xlsx-Sheet1-Unnamed_28
Caption: Supplementary Data 4Intogen pathway analysis

Genes (58): PPP2R3B, WRAP53, SHANK3, DMD, CSF2RA, CHM, ACR, KANSL1, CRLF2, RABL2B, DLG2, TERT, ZNF280C, UGT2B15, IL1RAPL1, GRIA3, DHRSX, SLC25A6, ADGRG4, UBE2A, LMF1, PGBD2, EYA1, RBMX, XG, BTNL8, VAMP7, PRB4, ATRX, BTNL3, TAS2R43, SPRY3, PLCXD1, AFF2, CD99, GPC3, IL9R, ZNF692, DUSP22, FGF13, ARHGEF1, WASHC1, FOXN1, DPP6, HPRT1, UGT2B17, CNTNAP2, TP53, NUDCD3, ZBED1, TRIM48, GAB3, GTPBP6, SHOX, SH3BP5L, LRMDA, MCF2, IL3RA
Column: ncomms9940-s6.xlsx-Sheet1-Supplementary_Data_5_Focal_amplifications_and_deletions_in_123_osteosarcomas
Caption: Supplementary Data 5Focal amplifications and deletions in 123 osteosarcomas

Genes (385): DTX2, CDK6, DACH2, ABCC2, MAP2K2, PKHD1, PLAT, CDKN2B, PPP2R1A, CDH13, LHFPL6, EWSR1, CASP8, ZC3H13, BCL2A1, PIK3C3, CBFB, AURKA, KHDRBS3, BAP1, CTNNB1, KDM3B, WT1, ABCG1, IDH2, DPF3, DCC, MYB, MDM2, KYNU, CDKN2C, NQO1, ETV4, CDK12, POLD1, KDM2B, ERG, BRCA2, TSHR, UGT1A1, PCDH15, CCNE1, RAF1, TRAF2, KDM6A, FGFR3, ROPN1L, FXN, GPC6, BARHL2, CCND2, SMARCAD1, PDPK1, ARID1B, RAD21, PMS2, TSC1, PTGS2, SF3B1, CTLA4, DDX11, JAK3, ERCC1, SOX2, ABCG2, PHOX2B, FKBP3, APC, ALKBH3, RNF19A, KLF13, TPR, PIK3C2G, TOP1, CCND3, MAX, RPS6KA5, PIK3R2, KMT2C, GATA1, SLC35F3, PPP1R3A, FOXA1, DNMT3A, CYP2C9, IRF2, KLHL1, TP73, SMARCA2, GSK3B, MAPK3, PPIF, IRAK1, ARID2, PBRM1, PTEN, BRAF, DSG3, TERT, PRKDC, SLC19A1, RAD51, HSP90B1, PROZ, JAK2, GSTP1, ABCB1, NEGR1, PRX, PKM, ERBB2, ABL2, MED12, NOTCH2, CHD4, JUN, CCNB2, KLF4, CREBBP, ZNF704, NTRK3, UGT8, FLRT2, IRS1, FANCA, NRAS, NSD3, KDM4A, RSPO1, TET2, FLRT3, NF2, BAGE, EPHA6, MAGEC3, RNF43, FLT1, PIM1, DUSP2, LIN7A, CRKL, MLH3, BRD7, IGFBP3, CCSER1, MYCN, PLK2, BCOR, FH, RUNX1, GNA11, SOCS6, DKK1, PRKAR1A, MRPS9, CYP2A6, CYP2B6, WHR1, TCF7L2, RPS6KB1, NR1I2, CCDC89, MELK, PORCN, FGFR2, PCDH10, GNAQ, KDR, PDGFRA, PPARA, ESR1, RAC1, IGF1R, MBNL1, MITF, CHD5, SLCO1B1, SNTG2, AKT2, MYH9, BCL6, SUFU, BCL10, PRSS1, ARID1A, SMARCC1, JAK1, KAT6A, NTRK2, CIC, BCL3, RBM10, KEAP1, RAD51C, PRKCG, SLITRK6, CYP17A1, PIM2, PIM3, EPHA3, ARRDC3, CDH1, NIPAL1, NKX2-1, VEGFA, XRCC1, RPTN, G6PD, RNF32, CHFR, SPOP, TCF7L1, ZNF217, BRCA1, CTCF, HRNR, TMPRSS2, ACVR1B, IFNG, WSB1, PHLPP2, IL7R, STAT3, MMP16, SS18, AXIN1, ACTL6A, OLFM4, NFE2L2, CDA, ETV1, BBOX1, HSP90AB1, PAX7, CYP1B1, RSPO2, ANO1, EP300, ATRX, PTPN22, BCL2, TGFBR2, CYP2C8, KDM5C, AXL, LTK, IGF2R, EML4, MAP2K1, KDM4B, FLI1, FLG, CHEK1, CDKN1B, RBFOX1, NSD1, MGMT, KDM5A, CCND1, EPHA5, TLR3, SMARCE1, VHL, KRAS, PTCH1, FOXC1, RSPO4, PIK3R1, RAD52, PIK3CA, ERCC2, SMARCB1, EGFR, RAD51B, IGF2, PTPN11, ERBB3, YAF2, PALB2, TP53, SRFBP1, STXBP5L, DUSP4, KDM2A, CDKN2A, POLE, MDM4, GNAS, MYCL, B3GAT1, DAXX, NIPA1, CYP2C19, ROBO1, FGF5, IRS2, FLT4, MSH3, ABL1, CDK4, SMAD2, BACH2, AKT1, KMT2A, AR, ELK3, FGF2, BCL2L11, MET, ATAD2, KIT, WWOX, STK11, FBXW7, BPNT2, MSH2, RET, NOTCH1, ABCC1, MLH1, SMARCA1, MST1, MEN1, FLG2, ATR, CHEK2, NFKBIA, DCX, SETD2, RAD50, TSC2, MYC, PEA15, TTK, PTCH2, SMAD4, MORC1, RB1, HRAS, ERBB4, LATS2, ATM, MAP3K1, U2AF1, TBX3, SFRP1, PRLR, IDH1, FOXL2, CDH5, FGFR1, CD302, ROS1, MPL, NAT2, PRDM9, NDFIP2, GAB2, SMARCD1, UBE2A, RABGEF1, H3C2, RPTOR, TBPL2, FLT3, TRAF3, APCDD1, DPF2, PPM1L, BLM, PREX2, BCL2L1, MSH6, ETV5, BARD1, SMAD3, INSR, DLGAP2, MAP3K13, NOTCH4, ALK, DICER1, NOTCH3, SMARCC2, NF1
Column: ncomms9940-s4.xlsx-Sheet1-Unnamed_3
Caption: Supplementary Data 3Thirty genes shortlisted for biological replication

Genes (25): WNK2, ADGRB1, MRPS5, SFPQ, TCHH, STAT4, GPR179, PRG4, FGFRL1, ANKRD12, PTBP3, GET4, CEACAM1, HMX1, FRAT2, LRTM3, RB1, MAP1A, TAF3, CASZ1, IFIH1, TTN, DUOXA1, ATRX, XIRP2
Column: ncomms9940-s2.xlsx-Sheet1-Unnamed_10
Caption: Supplementary Data 1Mutations in top somatically mutated genes in 31 exomes

Genes (519): ZNF217, CHD4, CYP2C9, KAT6A, RET, KLF4, BCOR, PARP2, SMAD3, RAD51D, NTRK2, TPK1, FLG, AKT1, MRPS9, POLE, MAP3K1, PIK3CG, IDH1, POLD1, BLM, FXN, RAD52, CCDC89, TPR, CDH13, RAD50, ABL1, FLT4, FOXC1, NSD1, AMER1, KDM5A, MMP16, ELK3, SFRP1, MAP2K2, PIK3C2G, MECOM, MYCN, SMARCB1, PPP1R3A, KIF5B, PHF10, MAP2K4, AURKB, BCL2L1, RNF19A, FLG2, PPIF, PTCH2, TRAF3, FGFR1, FCGR3A, EPHA6, KDM2B, PRSS1, GATA1, SMAD2, SMO, PCDH10, LATS1, KDM6A, DKK1, SMARCAD1, RAD51C, ACVR1B, TBX3, PCDH15, GPC6, PKM, TRAF2, CCND3, HSP90AB1, ATAD2, TERT, MSH3, APCDD1, PPP6C, CYP2D6, GAB2, GSTT1, ACTL6B, NEGR1, IMP4, WHR1, TCF7L1, PCDH7, RSPO1, PDK1, NIPAL1, RAB5A, UGT1A1, NIPA1, FLRT2, DSG3, RBFOX1, SOCS1, KDM4B, AKT2, MAPK3, VHL, IRS2, GRB2, MOB1A, STK11, KIT, TRAF7, PORCN, PARP4, SMARCA2, NSD2, PEA15, SNTG2, PDPK1, ST8SIA4, ATM, FGFR4, JAK2, MOB1B, FLRT3, HRAS, IRS1, STXBP5L, ABL2, NF1, NAT2, SLCO1B1, IFNG, FCGR2A, WDFY4, DPF1, MAX, SMARCD1, MLH1, BRD7, TTK, PTEN, RIOK3, NR1I2, GNAS, REG4, NOTCH1, GABRA6, DCX, RAD51, FKBP3, TET2, SLITRK6, PLK2, DDR2, H3C2, CTNNB1, PIK3C3, TDRD3, ARAF, IGF1R, TNKS2, STAT3, PTPN11, HSP90AA1, SMARCA5, BBOX1, TBX20, RAF1, ERCC2, NOTCH2, MDM2, CHEK2, EML4, TSC2, RPTOR, ROPN1L, MAP3K13, USP8, SOX2, PIM2, CRKL, BPNT2, ATRX, NKX2-1, EWSR1, FLT1, CIC, KDM5C, MEN1, MAGEC3, SETD6, CDH5, CYP1B1, PLAT, ERG, ATR, NPM1, CDKN2C, DPF3, WSB1, SLC35F3, FGF5, MGMT, SELL, BCL2, CBL, CYP3A4, MST1, LATS2, CCND1, ZNF704, NSD3, SMARCA4, GSTP1, PTCH1, OLFM4, CYP19A1, PIM1, MAPK1, PARD6G, CHUK, TSC1, DNMT3A, PTP4A1, PRKCG, CDK12, TLR3, ETV1, WWOX, HRNR, NAF1, AKT3, LIN7A, H3-3A, RPTN, PRKDC, ESR1, BAP1, FH, LTK, BRCA1, HSP90B1, MORC1, MSH2, GRM3, PRKAR1A, SMARCD2, EPHA3, ESR2, PRLR, STK3, TBPL2, PRDM9, NF2, ARID1A, BARD1, KHDRBS3, ZSWIM2, PHLPP2, ALKBH3, FANCA, PIK3R1, SMARCAL1, ISOC1, BOK, MPL, BCL2L11, PIK3CA, CD302, ZNF324, ABCC2, ARRDC3, PIK3R2, RNF32, PRKCB, KDM3B, SOCS6, ALK, IGF2R, CDH20, ABCG2, CCSER1, LDHC, CYP3A5, SUFU, KEAP1, ERBB4, ABCB1, B3GAT1, PPARA, ETV5, SPOP, IRF2, VEGFA, RSPO2, UBE2A, DUSP2, CHFR, ERCC1, TP53, ERBB2, DLGAP2, KMT2A, NTRK3, DPF2, AXL, PALB2, ROBO1, GSK3B, CYP2C8, CYP2A6, EP300, NDE1, PARP1, APC, CYP17A1, ETV6, MED12, TNFSF10, MLH3, ABCC1, WT1, KDM4C, SMARCC1, BCL10, MYB, MYH9, MITF, CDK6, FOXM1, TP73, BIRC2, ROBO2, RB1, NAALADL2, BIRC7, GNAQ, AFF2, MELK, PMS2, PRKCA, PTPRD, TPMT, MCL1, MET, TBC1D7, KYNU, IKBKE, NTRK1, BACH1, TNKS, AURKA, MYC, RBM10, RPS6KB1, PPM1L, NTNG1, IDH2, RSPO4, DTX2, MAPK7, NDFIP2, ABCC4, SMARCA1, CHODL, FGFR2, CDK4, SLIT2, KDM2A, BCL3, TCF7L2, NRAS, KDM4A, RPS6KC1, CASP8, ARID1B, SULT1A1, SMARCE1, PRKN, KRAS, BRCA2, BCL2A1, JAK3, SS18, CYP2B6, JUN, SETD2, MTHFR, DUSP4, RND3, RAD51B, SF3B1, TSHR, MST1R, ETV4, TMPRSS2, PHOX2B, SMARCD3, ZC3H13, INSIG2, CYP2C19, HCCS, AXIN1, G6PD, PTGS2, TOP1, KDR, HPGD, IGFBP3, CDH1, DACH2, BIRC3, TGFBR2, CDKN1B, MSH6, SMARCC2, NCOR1, NFE2L2, DAXX, RNF43, GATA3, XRCC1, ARID2, FGFR3, CHD5, PRX, KLF13, ROS1, TAB3, DOT1L, ANO1, NOTCH3, MYCL, RAC1, FLT3, FOXL2, IRAK1, SRFBP1, TEX15, CTLA4, LHFPL6, PROZ, CREBBP, PRDM1, KAT6B, CTCF, PKHD1, RUNX1, CCNE1, GSTM1, MBD4, PTPN22, U2AF1, EGFR, SAV1, BRAF, PLXDC2, CDKN2B, PDGFRB, CHEK1, FBXW7, PBRM1, TYMS, UGT8, PAK5, MAP2K1, SMAD4, CDKN2A, CDA, DICER1, BACH2, ACTL6A, NFKBIA, MBNL1, KMT2C, BCL6, VPREB1, EPHA5, PDGFRA, GNA11, RSPO3, LMO1, JAK1, RPS6KA3, IL7R, BHLHE40, MTOR, HS3ST1, ERBB3, CCNB2, PPP2R1A, SLC19A1, SIM1, RABGEF1, KLHL1, AR, PARP3, RPS6KA5, DCC, INSR, YAF2, CBFB, PREX2, PAX7, FOXA1, BARHL2, EZH2, DDX11, NOTCH4, CYP11B2, FLI1, ABCG1, RAD21, MDM4, DPYD, RICTOR, CCND2, PIM3, IGF2, BAGE, NQO1, FGF2
Column: ncomms9940-s3.xlsx-Sheet1-Supplementary_Data_2_Gene_set_used_for_technical_replication
Caption: Supplementary Data 2Gene set used for technical replication

Paper: PMC4686819 (part 2 of 3)
